Paper: PMC11317640
Source: Rummagene, which extracts columns of genes from supplementary tables. Genes are given as human symbols even where the study used another organism, and not in the table's order.

Column: med-2024-0974.nxml-Table_1-Transcription_factors
Genes (9): NR2F6 NFE2L3 NME2 TCF3 DNTTIP1 GTF2IRD1 ZNF598 HMGA1 MYBL2
